Paper: PMC9345398 (part 5 of 14)
Gene lists read by software from the paper's tables and supplementary files (Rummagene). Names were converted to human gene symbols, whatever the organism studied; row order is not kept.

Column: CTM2-12-e886-s009.xlsx-Turtle-Target_Gene
Genes (2067): NUP50, NPM1, STARD4, SNRPF, DISC1, LUC7L3, MORF4L1, TOX2, JARID2, TPI1, LAMTOR4, IER2, PTPRG, PAK6, MAP2, ADRA1D, NACC2, PTP4A1, STOM, DIRAS2, SNRPE, GPI, MIF, CDK5R1, ROMO1, STXBP6, SCHIP1, GRIA3, AKAP12, GLRX, SV2C, MIS12, RBM38, CDH8, GABARAPL2, SLC7A2, BCR, TLE5, WDR1, AGMO, KCNG1, RPL6, TBC1D14, PRKCB, CCDC88A, KCNJ2, MRPL20, NDUFB1, SLC38A2, NDUFV2, HMGB2, GOLGA4, NPAS2, EDF1, YTHDF2, CLK1, TMSB4X, ANKRD34A, HIGD1A, AKAP11, UQCRHL, FUBP1, ZNF385B, PSMA8, SPOCK2, GPSM1, VGLL3, SNN, SRP14, EIF3I, HNRNPK, RPS9, ABRACL, CXXC5, BTBD8, PSMD8, KIAA1549L, KDM6B, HSP90B1, KCNA4, DRD1, NEUROD6, MARCKSL1, RASGEF1B, CPNE4, SH3BGRL, ZNF385D, BMP6, RPS17, S100A10, HMGN5, KCNH5, MID1IP1, ADAM10, ARHGAP21, EIF5, FAM184B, EPHX4, S100B, ZFYVE16, PTPN5, MAG, VAMP3, MED12L, NRXN1, MTMR7, EIF3D, RBMS3, GNG13, NDUFS8, INO80E, NEGR1, LUZP2, RBM25, SSU72, KHDRBS2, CCN1, NDUFS6, MSL3, AP3B1, ANXA2, RASL10B, NDUFA1, NEFM, QKI, TTYH1, DDX5, RPL31, MAGI1, RPS24, ECHS1, TLK2, KDELR2, RBM8A, SOX2, GPX1, KPNA1, DACH2, KCNIP3, RGCC, SCG3, NPFFR2, PARK7, ZFP64, HNRNPA1, DEF6, PHACTR2, SLC6A11, PCSK2, RTN4, SORBS1, CUEDC1, DPY30, MGST1, PPP1R14C, STMN2, PAFAH1B1, GRIK4, RCAN3, PNISR, MRPL13, DACH1, RERG, CAMKV, RPL22L1, FN3KRP, COX6A1, SETDB1, PROX1, RPL4, CDH13, PEX5L, MORN3, ANP32E, RPL8, LGALS3, CCT2, SGPP2, ARL6IP1, CILP2, LIMS2, SHISA5, EIF5B, SVIP, RPL36AL, GTF2B, TENM2, ADCYAP1R1, MYO1E, NAPG, SNCG, JAG2, B3GNT2, TACR3, CERS4, ATRX, HOOK3, SERF2, KLHDC2, RPS21, SRGAP3, ANKRA2, KCNJ3, VASH2, SYT12, GPR22, NDRG3, ASIC2, NDUFAB1, NR4A3, KATNAL1, NRN1, NCOA7, CIRBP, GABBR2, STX3, KATNAL2, RGS7BP, SLC12A5, GPC1, NFIL3, CEND1, ALPK3, ITGB3BP, AGAP3, CNTN4, PLAC9, ELAVL4, PHLDA1, PPM1L, MAP3K5, NEFL, FNDC3B, NT5DC2, PPFIA2, MTSS1, ENTREP1, ATP2B4, TM6SF1, A4GALT, RPL21, GFM2, DAAM1, NCALD, SFPQ, GLRB, MRPS28, CALML4, SCRN1, ANKS1A, DCTN3, COQ7, PCBP2, CADM3, RASAL1, RND2, CADPS, CHCHD7, ST8SIA1, WASF1, GRM2, SAT1, DNPEP, PGAM1, RAB33A, SLC2A3, BCAS4, PDGFA, EBNA1BP2, DLGAP2, CISD1, SNX30, HPCAL1, CITED2, LHX9, DUSP12, PGRMC2, TMEM98, RAMP1, RPS29, ANK3, MFGE8, SOSTDC1, RGMA, GRID2IP, CALCRL, OGFR, UBE2V2, NDUFA2, ARL3, NDUFB5, PSMA7, PLEKHA5, RPS16, TRPM3, KIAA1210, RSRP1, GREM2, TNIP1, SLITRK1, LAMTOR2, NCAM1, KCNT1, SYNGR3, LDB2, MAFB, CPNE8, TRPC4, ERICH3, FCN3, CACNA2D3, ALDOA, LMO7, ADARB1, FOSL2, LAPTM4B, TAFA2, HRH3, ATP1B2, DNAJB4, CYFIP2, ATP6V1D, PTN, TSHZ3, CDH10, TALDO1, PI4K2B, PDE1C, CACNG3, RIMS4, BTF3, MAPRE2, RBM5, CTSD, LRRC4C, TMEFF2, GNG4, RILP, PREX1, TLE3, MBNL1, THOC7, PTPRE, FRRS1L, HEY2, DNAJA1, PSMB7, NRXN3, AKIRIN2, SYT6, INPP5F, ZFAND2A, NDUFV3, SLC7A5, CCPG1, DGKK, SEMA5A, CDK14, TTC23, NSA2, PRELID1, KIF26B, LBH, FGF18, OPRM1, SLC1A3, GRID2, METRNL, LNX1, ZCRB1, SPRYD7, SPTBN1, TXN, GPR3, RIC8A, NRSN2, R3HDM1, MARCKS, TIMM10, WDR83OS, FAM168B, MAPK1, DPYSL2, CCNY, SCG5, TPRG1L, PACRG, PLCL2, EFNB2, EIF3J, PPP1R2, GRIN3A, INPP5D, MAP1B, PITPNA, EEF1B2, TSC22D1, MKKS, STARD3, CBX7, MADD, NOP10, KCNH7, SORCS3, NIPSNAP3A, KIFC2, YWHAQ, CDC37, SEC23B, JUN, LRP1B, RPL18A, MYH10, SCGN, CAMK4, LRATD1, GRIK3, CADM2, MCF2L, ERC2, CDH9, SDC2, GRIK2, CAMK2A, SLC6A1, CTBP1, LRRN3, NCS1, SLC25A18, UPF3A, MRPS16, FEZ1, DNAJC9, ATP6AP2, FEZF2, UQCC2, DIRAS1, FHOD3, OMG, DHCR24, MYL6, FSTL4, NDUFA7, CAMSAP2, HMGN4, ADCY8, TSPAN3, NPAS4, SERBP1, SUGT1, CYCS, NCKAP5, STMN1, TAFA5, CNTN1, RPL10A, CCT5, EPB41L4B, VWA1, GLRX3, NDUFB9, CAMK2G, TUBB4B, TMEM52, CDH4, BLVRA, CLTA, AGR2, CEBPE, DLG4, GPM6B, PPP1R12A, PSENEN, DDIT4, SPARC, SFMBT2, PPM1E, FGFR1, RNF141, RPL37, GPATCH8, LFNG, USP12, ZNF536, SRP19, DOK5, SUSD4, CLIP1, KLF4, HTR7, MAP6, LPCAT1, CELF2, ARL6IP5, ACAT1, ATP6V0C, TMEM86A, SLC7A14, ARGLU1, PIP5K1B, SLC24A2, EPS8, SAMD3, ISOC1, TUBB3, CALM2, ADD3, TNNC1, ATP6V0B, ARSG, TPM3, SHQ1, VEGFA, EOGT, MYT1, SLC23A2, PLD1, GHITM, PAFAH1B2, HNRNPDL, BRS3, BRWD1, TP53BP2, UBA52, CELF4, ST18, PRPF31, ISCU, SORL1, PDE1B, ADM, DHRS7C, NDST3, GLDN, DGKB, TSPAN2, YWHAH, HPCA, PPP1R1B, ATP6V1H, INHBA, MPPED1, DGKH, MRPS14, MGAT5, TPT1, KLHL5, LOX, YWHAB, SNX4, MICOS10, SMAP2, PALLD, UBE2E1, VDAC3, STXBP5L, PLXNA1, NDUFC2, IER3IP1, HUNK, RPL35A, NOL4, COPZ1, SLC7A3, CHL1, EIF4H, CAST, SDHB, SLC17A7, CAPZB, SNCA, MAGI2, TSPAN13, NDUFB11, CHMP2B, RAB35, KCNS2, TAOK1, TEKT1, SCRT1, ZNF804A, CNTNAP5, KLHL4, CHCHD10, ADCY1, TMEM167A, KBTBD11, ALCAM, CEBPD, SLC4A10, ATP8A1, EPHA3, CKS2, NEUROD2, CHN2, NR2F1, HTR2C, ATP6V1E1, KDM4B, USP6NL, SRPK1, CRHBP, ENY2, RASD2, SSX2IP, RPL12, PRDX2, SUN1, PPP1CB, PLGRKT, SUMO2, CCDC85C, CNN3, GNG7, SDHAF2, EPN3, GPR146, RPL26, MYLIP, NPB, PITPNM2, STS, ARC, GDI2, ATP1B3, RNF144B, RAPGEF4, SMOC1, POU3F4, PRADC1, RAB26, DCLK3, BET1, ARPC1A, EGR1, HSPA8, DENR, RADIL, B2M, EMC7, RSPH9, ACOT7, YWHAE, LZTS1, VDAC1, DNAJA2, KCTD8, EPHA7, FAM32A, COX7A2, SLC2A11, SDHD, ARHGEF6, RPL10, FGF1, NDUFA13, SPRY1, MLLT11, LGI1, OSBP2, MARK2, MYCBP, GNAT1, CCK, PGRMC1, RGS12, LOXL1, PAK1, KCNJ9, NELL2, OTOS, LMTK2, IPCEF1, CCBE1, CHORDC1, RHOA, MAOA, EIF4A2, HAGH, PSMB3, ETV1, SEPTIN6, NUDT5, TOMM6, KIAA0513, PCOLCE2, FRMD4B, SYT17, CCDC85A, GABRA5, NDUFC1, TCF4, CSDC2, BASP1, RFTN1, RAC1, MAT2B, RPS25, RAI14, MRPL57, ST8SIA3, DUSP22, DOCK4, ATP2A2, OSTF1, SSBP3, NDUFA5, LSM6, NDUFS5, EZR, TOMM20, BCL2L10, ST3GAL4, PPDPF, GDPD4, SET, EFCC1, RPL11, RPS27, SCOC, TSPAN12, RPL27, TCERG1L, RASGEF1C, PER2, SERINC4, HTR1B, FAM162B, RIN1, SMIM18, COL5A2, CRB1, MCTS1, FOXE1, COMTD1, KIAA1143, MDH2, PTPRR, SEC61B, RALYL, FAM162A, PASD1, AACS, PGLS, NWD2, ATP6V0A1, RAB6A, NPTN, NDUFB6, KCTD12, JADE2, SEMA6D, SSTR2, PLEKHJ1, RPS12, EEA1, RORB, APLP2, CACNA1B, RBFOX3, RAB11B, NTSR1, DCLK1, SLC35F3, VDAC2, PCYT2, THSD7A, PLEKHA6, CNKSR2, CACYBP, NELL1, MYO18A, NUDT14, MATR3, ROBO2, TAGAP, CPE, STK4, SDCCAG8, YBX1, PEX19, CST6, ELAVL2, GRIP1, TMEM61, EGR4, EBAG9, RPL13, YWHAZ, PNRC1, ARHGAP10, DUSP1, GFOD1, FGF13, CDC42SE1, COPE, GAPDHS, RAB3C, DLG2, ZFYVE28, POU3F2, EPHA10, MAP1A, KCNAB3, PLOD2, PHACTR1, NTS, NR2F2, ALG3, NHERF1, ERBB4, RAMP3, TMTC4, RCAN2, CCN2, RAB23, PRRG3, PFDN1, ID2, KCNQ5, TAC1, SRI, MEF2D, PPP4R4, CDR2L, RBM46, PCDH11X, IRF2BP2, PAK3, CDC42, ATXN1, MACF1, FSTL5, NME1, ARL4A, SULF2, PAGR1, TMEM158, NPY2R, TP53I11, SYP, TIPE3, NEXN, VSTM2A, ASAP1, ARPP21, CNIH1, COX6C, ARID5B, SLC40A1, NMB, PTHLH, FNDC9, LYVE1, PDE5A, BIN1, SLC2A13, PBX3, ATP6V1C1, GRM8, TAF3, PCBD1, SLC45A4, KIT, KCNG3, DKK1, HMGB1, ASCL1, NCOR2, ST3GAL1, SSNA1, ROGDI, ANP32A, GRIN2A, TMEM163, HLCS, NHSL1, CWC15, GIPC2, CAB39L, CD81, STMN4, MAN1A1, PPP2CA, PSMC3, PPIA, CTNNA2, CTXN1, VIM, DDIT3, EGR2, POLR2F, NECAB3, PIK3R1, NRP2, YEATS2, CAV2, YIPF2, PXYLP1, TIAM1, RPS3, SULT4A1, BOK, ISM2, TMEM59L, SOD1, CHAC1, TMEM65, TPM1, MTURN, RPL13A, SPARCL1, PCDH17, CFL1, OXTR, EGR3, EIF3F, PMEPA1, RASGEF1A, RGS20, CRIPT, BTG1, RAPGEF6, MARK4, ZMIZ1, SAP18, SATB1, AKAP7, LHFPL7, ITM2C, FHAD1, MRPS26, ACTR2, CNBP, CADM1, CADPS2, FKBP1B, DAPL1, LINGO1, RAB3IP, PADI2, RPL36, ERH, REC114, RBM3, DSEL, SLC35F1, CHFR, TMEM179, PSMB1, HLF, SLC1A2, SEMA6A, EPS15, PDE4D, JUP, TMEM178A, PCNA, ACVR2A, CCT8, NPBWR1, EIF6, RBFOX1, SON, SYT7, RPL17, ARPC3, OXR1, SLC25A31, CALN1, UBE2G2, RPL34, SSR4, MGLL, KIF21A, TGOLN2, PTER, PSMC1, OPRL1, RAB1A, MARCHF6, RPLP1, SLC7A8, LMO4, PABPC1, LRP11, PSMB4, RPL23, FBXL18, SPHKAP, MRPL14, NEUROD1, NPTXR, PACSIN2, SV2B, NECAB2, SDCBP, SPATS2L, SEMA5B, CAMK2D, PRRC2C, CALD1, FAM110B, GAB1, TRDN, IGSF21, GPCPD1, HIVEP1, RHOC, NDUFA8, CDH7, PDE7B, THY1, ST6GAL2, MRPL33, PRKG1, RPS23, PDRG1, SNW1, ACO2, SNRPD1, CCDC88B, NDUFB2, GLS, AKAP8, AHI1, RHOB, NPAS3, CHST8, PITPNB, NDUFA6, ATP2B2, MRPL54, ATRN, ZFPM2, RSPO3, PFDN4, LMO1, CRHR2, ENO1, FGF16, MAPK6, SYNM, GLUL, MAP4, RASSF7, EIF3H, LAMP5, FAM163B, MMP17, GAP43, GCC2, SERPINI1, GRM5, ZNF207, AFAP1, CAP2, ZRANB2, ENO2, FAT3, ZDHHC20, HYPK, TXNIP, DMXL2, PSMA3, NR4A2, RGMB, PRNP, KLF9, SCN1B, GABARAPL1, TCP1, CHRM4, DYNLL1, MTDH, BAZ1A, JAG1, SEC61G, TMSB15B, MAP1LC3A, ARPC2, CDH11, TOP2B, C11orf96, HNRNPD, NGEF, TXNDC17, NUDC, MPPED2, RPL19, CDC50A, ANKRD46, ACYP1, RTN1, DUSP7, PSMB2, PHLDA2, RPS11, ISLR2, OGT, AFF2, ATP6V1B2, EIF3K, KCNJ4, PKIA, GADD45G, GALNT14, ILF3, LMO3, FAM110A, PRDX1, GCHFR, ADGB, NR4A1, ATP1A1, RAB11FIP2, THBS4, NAV2, SPDL1, GPR151, RPH3A, RPL28, BHLHE40, GABRA2, RUNX1T1, SF3B1, GSTK1, LHX2, SOD2, TMPRSS12, CAMTA1, KCNT2, IGFBP7, HMGCS1, ABLIM2, JAM2, AJAP1, RAB3A, FJX1, SLC6A4, GHRHR, AKAP5, STXBP4, MAN1C1, PFN2, BLTP2, CCN3, VAMP4, PTPRZ1, CANX, ANO3, HDAC9, RPS27A, MEIS2, GFRA3, MYT1L, SLC1A1, DNAJB5, IP6K2, DSTN, RAB5A, ATP1B1, EXOC3, CLSTN2, CTNNB1, SYNE2, MYL7, PPP1R7, DIXDC1, NME7, ENC1, PIM3, GPR150, TACR1, SLC24A3, TMEM258, CAB39, RGS7, SYT4, SSTR1, HTATSF1, GLRA2, GSN, NPTX1, SYT9, EIF3A, SLIT3, PDE9A, TSHZ2, UNC5D, SYF2, ISM1, SETD6, SLC25A5, NDFIP1, BCAS1, SUB1, GREM1, SCD, TBR1, HMGB3, MTPN, SRSF2, EIF1AY, ADCYAP1, RPS6KA3, ARHGEF10L, GALNT2, GRIN2B, CSRP2, GABRB1, SHROOM2, PCDH10, RPS14, PPP1R1A, TMEM170B, FOS, KLHDC8A, BMAL2, NTN4, PCM1, FSTL1, VAPA, NRCAM, SCG2, PLCXD3, NLGN4X, SCN3B, MRPL53, ANKRD12, POLR2G, STAU1, HNRNPA3, LAMTOR3, PDZRN3, THRB, WFS1, GALNT15, RPL5, HYCC1, GATM, RPL24, RPLP2, EML4, EPHA6, PPP3CC, RASGRF2, FAM107A, METTL8, SPIRE2, SDE2, PLAT, RAB6B, CPNE5, CPLX2, SLC25A22, PDZD2, STXBP5, SRRM1, SDSL, ELAVL3, MTHFD2, MAP7D2, KLHL13, GPR63, RPS6, SPATA13, CABP1, AUTS2, GRIA1, REEP5, KIF5C, HS6ST3, HNRNPH1, FAU, LLPH, BTG2, FNBP1L, PDE1A, ARHGEF9, PPME1, BUD31, MEF2C, NFKBIA, SYK, RYR3, GNG3, DRAXIN, CNTN3, ATOX1, HSBP1, CHRM5, DEK, SLC8A3, SCUBE1, NSF, CLMN, PFKFB3, SIPA1L1, SPOCK1, EEF1A2, DST, PRKCZ, DAD1, KLF12, COTL1, FOSB, STRN4, RAP1B, RNF138, NUCKS1, EIF2S2, UBE2V1, NTNG1, SKP1, CAMK1G, TPBGL, MYO1C, XYLT1, SRRM4, SOX4, KIAA0319, PELI1, XK, CCT6A, ZNF608, COMT, KMT2C, RBX1, SCAMP5, UNC13B, PITPNM3, ELMO1, NDST4, NRSN1, ZBTB20, PSIP1, KCNAB1, FADS1, TBCA, MRPS21, ARF3, POMP, VAMP7, PDCD2, PAM, OPRK1, RAB28, SCD5, SMPDL3A, APBA2, PURB, SDC3, ANKFN1, GPR158, PTMA, RPL7A, NDUFS7, EMB, IRS2, FBXW7, MAP2K1, ATF3, NISCH, AVPR1A, CHRM3, RPS26, CD96, PRKCH, PAIP2B, TMOD2, NEFH, SLC6A17, KCNIP4, COA3, CHMP4B, FOXG1, C2CD4C, CREB3L1, FIGN, CNTN5, EPS8L2, CNR1, SERINC1, NFIB, PPM1H, SNAPC1, CHST14, GRM3, TMA7, SPRED3, TOP3A, RPL9, QDPR, ITGA6, B9D1, CUTA, CLIP4, NSMF, GNB4, HSP90AB1, FBXO7, AP2S1, RND3, PPP1R9A, PDGFRL, DRC11, COX7A2L, DLGAP4, DTNA, RPS3A, OFD1, PARP1, TENM3, ZFHX4, CAMK2N2, GNB1, PRKAR1B, DPYSL3, CPLX3, UPB1, CACNA1A, SCFD2, ACP1, NDP, KIF1A, MAGOH, DNAJC8, SSTR5, NPDC1, SEMA3A, PDCD5, SH3GL2, COX7C, RAB2A, DYNLL2, RASL11B, PCSK1, KAT2B, CAMK2N1, WSCD1, TIPARP, CD59, FLRT3, CPNE2, CRACD, PCNP, RPS18, NDUFA12, SNED1, MS4A1, CHGB, CPNE7, SH2D3C, VAT1L, ANKH, OPCML, PRKCD, BTBD10, KCNV1, APC, PARVB, POLR2K, SGCD, MOB1B, JUNB, BTBD3, TAGLN3, CD151, ITPR1, SCN3A, TOMM7, TARBP2, LRWD1, NDUFB7, DPP6, ADAMTSL1, C1QL3, ZSWIM5, GDA, HOMER3, FLRT2, AEBP2, NDUFB4, GADD45B, SLITRK4, SLC9A1, CAMK2B, GSTO1, KLC1, JKAMP, HCN1, SATB2, PFDN2, PFDN5, HTRA4, CAPN10, PLCB1, LGALS1, ANXA4, SYBU, SMPD3, TLDC2, EEF1A1, CHCHD2, DUSP2, RPL30, FGF14, AGRN, TUBA4A, SNAPC5, UBL5, RTN3, LDHB, SMARCA1, SLIRP, RPS8, LRRTM2, LIMD2, CAMKK2, MRPS27, STARD10, SGTB, CD247, NDUFB10, PPP3CA, ADRA1A, RPL39, ATP6V1G1, KLF11, MTA2, FAIM2, NUP54, ABI3BP, ZNF423, MYO5B, CCNL1, YAF2, NRIP3, BBIP1, WSB1, IK, PAM16, RTCA, RPLP0, IGFBP2, VWA5B1, PDCD10, HNRNPA2B1, RPS15, PCDH15, SH3BP5, PGK1, FHL1, COL25A1, GSK3B, CBX3, TIMM13, VSTM2B, TLR5, EPB41L3, GABRD, BANF1, CCDC92, SMDT1, CHST1, DNER, RAP1GDS1, HNRNPH3, SYNDIG1, DYNC1I1, YWHAG, DYNC1H1, PSMA5, FTH1, SSB, SOX11, ZBTB18, STAC, EFCAB10, TMEM60, TMEM150C, NECAB1, SERGEF, CBFA2T3, OTOF, ZFP36, GABBR1, MOB1A, PTGES3, HMBOX1, CALR, PEBP1, SLC6A6, CALM3, RNMT, DYRK3, AMIGO2, PTPRD, STX12, NUCLEOLIN, NACA2, GMPR, EIF1B, PENK, CCER2, BCL7A, PRICKLE1, UCHL1, SCN8A, TMEM200A, PDE11A, PLXDC2, TEAD1, TRIM55, PSMA2, AKAP8L, IGFBP5, CARTPT, RPL32, PIN1, CCDC47, HPCAL4, CDK18, AIMP1, BCL6, RALY, KIFAP3, ATP2A3, SOX5, PKM, HPRT1, PIGB, PDE4B, U2SURP, COCH, MAOB, EPHA4, DLK1, GTF2H5, CNTN6, EEF2, UBE2N, UQCRQ, MRAS, PIP5K1C, UBB, C1QTNF4, STRBP, ZNF804B, VIPR1, CCDC171, CELF5, HOMER2, CPEB2, TTLL9, CLCN3, FKBP3, BTBD6, SEZ6L, BCAN, SRP72, PTGER3, CHRM1, PSMD7, TLE4, PBX1, GPM6A, PPIB, ITGB8, ACTG1, ATF4, DCTN4, FAM81A, NCKAP1, HTR4, SMPX, GPX5, MYO1D, RPS5, TRHR, DOCK9, GMFB, HRH2, PSMD9, SMS, ARF4, SLC16A3, KHDRBS3, ACSL4, GPR12, NDUFS4, SUCLA2, AQP1, TULP4, ANKRD11, CTDSPL, MSL1, PCDH9, ROBO1, TTLL12, CCDC83, RELL1, GALNTL6, NDRG1, PEA15, GPR39, GRIA4, PSMD12, NCOA1, EMX1, COX20, BDNF, ADSS2, NAV3, SHC3, PERP, GAPDH, RASGRF1, PSMG4, RGS2, TIAM2, FAM43A, S1PR1, RPS13, NRGN, TMEM106B, PLK2, RPS7, RPL35, ARHGAP35, ITM2B, LYSMD4, GNB5, SRSF5, PCDH20, PPM1F, REEP1, EIF4A3, SHC4, DACT1, TAX1BP1, TAGLN2, NRP1, RPRML, HNRNPR, USP10, GRIA2, RPL22, TSPAN4, EPHA5, CNIH3, CDKN1B, DDX1, KITLG, SRSF10, RPS19, ADORA1, NDUFB8, RPS27L, RTN4R, ATP2B1, ID1, FRMPD3, SLIT2, ACTB, NPY5R, GNAL, RGL1, GABRB3, NKAIN2, NTNG2, LMF1, RHBDL1, SNX3, FXYD6-FXYD2, CRMP1, CACNB4, PIANP, CALCR, PDAP1, LDAF1, HSPA2, TLE1, COX6B1, VAPB, DOC2A, NSRP1, CORO2B, FAM20C, RHEB, NEDD8, FUT9, TRAPPC6B, CHRDL1, PSPH, DPM1, CCDC28B, CACNA1G, NDUFS2, UBE2E3, TMEM196, NPTX2, SUMO1, IGF2, NTM, GPC4, SYNPR, TOB1, RPS15A, ALDOC, EMC2, PSMA6, NFIA, DUSP5, CYSTM1, TYRO3, COX5B, IFIH1, B3GALT2, TEKT2, APP, RPS10, ACSF2, ZMAT4, RASD1, HSPA9, TMEM38A, CSRNP1, PNN, GPX4, ASNS, SH3RF2, THOC2, AGTPBP1, IRF7, LSAMP, CREBL2, RAB11A, SMAD1, GSTP1, PHYHIPL, CBLN4, SERTAD4, COL4A2, FKBP5, PTS, CHMP5, GPR52, MTX2, ETNK1, RRAD, LEPR, ZBTB16, LIN7A, GABRG1, BCL11B, SLC4A11, RAB7A, COXFA4, SCYL1, SIK1, SYT13, SNRPG, CH25H, ITM2A, TRIM41, CTTNBP2, TUBB, LSP1, BRI3BP, MAPK4, RAN, CLU, CKB, S100A6, RPL38, PTPRN2, FAT4, POLR2J, SORBS2, ZNF638, FGF12, GLRA3, CROCC, SUPT4H1, AP3S1, SPON1, HOPX, RIMS3, SEPTIN7, HINT3, NPY, MEAK7, OAZ1, LSM8, CCDC181, PTPRT, HINT1, VAT1, BRINP1, PFKP, SERPINE2, DKK3, INA, ADAP1, BSG, UBL4A, PIK3R3, MGST3, NUDT21, NOG, CLSTN3, KIF13A, SOX8, NCAM2, RPL15, LRRN1, CALM1, NDUFS3, BNIP3, EIF4EBP1, BHLHE41, SLC24A4, ASTL, TMEM88, CLNS1A, KCNH8, MCF2, SHISA9, UVSSA, KCNQ3, PSME2, SSBP2, SESN3, ARHGAP15, ELMOD1, R3HDM2, HDAC2, PPM1M, CA10, SNRPC, KRTCAP2, AHDC1, COMMD5, ILF2, KCNK9, MTHFSD, NDUFA11, MYO16, PLEKHA1, OLA1, CSNK2A2, TMEM278, SMIM20, CHRM2, EIF4E, RLIG1, RORA, SEMA3D, FNDC5, PSMA4, NME2, SERINC5, MPC2, PPEF1, KCTD4, TMEM47, MLANA, EDIL3, FAM174A, VSNL1, MYO9A, RPSA, ACAP3, NTRK2, PPP2R2C, GRIN1, WNT7A, ATL1, NAP1L4, CHP1, RHOQ, OLFM1, FGF10, NFIX, ADAT2, UFC1, HTRA1, CRH, RPL14, GABRA1, PRKAR2B, PPP1R17, LRRTM4, BCL11A, AKAP9, CDC42SE2, MYCN, PPP1R9B, SQSTM1, FSCN3, NAP1L1, PRKCA, ARHGAP20, NGB, RPL23A, NOS1, TDRP, FOXP1, HNRNPAB, PRP4K, UQCRFS1, CTNNA1, SRCIN1, NETO2, KLF15, LYPD1, CXCL14, HMGCLL1, PFN1, RPL7, RGR, PRMT8, VAMP2, TSHZ1, GABRB2, FABP5, KLF6, CCDC91, TBCB, RPL37A, CCT7, NAGK, EFHD2, CRIP2, CYGB, SVOP, ADCY5, OPN3, KCNIP1, CAMKK1, CAPRIN2, FKBP1C, GABRG2, KDELR3, FUS, RPL3, H1-10, PCMT1, RAVER2, AK5, PTPRF, NDUFB3, RPS20, NPSR1, CLVS1, TCP11L1, SYT1, PLCH2, RPL18, RPS2, CACNA2D1, GNAO1, UBL3, SNAP25, SYNE1

Column: CTM2-12-e886-s009.xlsx-Stat_of_all_species-Regulatory_Gene
Genes (868): TFB1M, ZFP62, CEBPZ, CREB3L2, EGR4, ZNF672, ZNF189, TSC22D3, KIAA1549, ATF4, ZNF274, ETV3, HMBOX1, TCF3, ZNF740, SP3, ZNF133, KLF8, ZBTB44, ZNF48, AFF1, SOHLH1, DBP, ZKSCAN5, THRA, FOXN2, RBAK, FOXJ3, KLF11, USF3, TOX4, CIC, ONECUT1, RUNX1, VEZF1, LYL1, THRB, POU5F2, ZKSCAN2, RAX2, NR2E1, ZNF83, GPBP1L1, CSDC2, SMAD7, MYRF, TCF25, CREBZF, PRDM10, KLF4, ZNF169, CAMTA2, SSRP1, ZNF250, GLI4, CSRNP3, BACH1, RFX2, PRRX1, ZNF423, RCOR3, SREBF1, CSRNP2, ZNF227, ZNF777, L3MBTL4, AEBP2, DMRT2, ZBTB46, BCL11B, EPAS1, NKX6-2, MXI1, ZNF385B, CIZ1, ZNF281, CREB3, GTF3A, HMGB3, TTF1, PIAS2, ZNF502, IKZF4, ZBTB33, ZMIZ1, KLF7, MAZ, MEF2D, MKX, ZKSCAN1, MXD1, THAP6, ZNF579, ELK1, ZSCAN2, EBF4, ZNF335, ARID4B, ZEB2, ZNF248, NR2E3, MAFF, SOHLH2, BATF3, ESR1, ATF6B, WIZ, UBP1, ZNF362, ZNF2, ATF2, CEBPG, PMS1, NR6A1, NPAS3, DBX2, ZNF414, GTF2IRD1, FOXP4, ZNF286A, MYSM1, ZNF304, TET2, ZFHX3, TSHZ3, ZNF462, RFX3, ZFP2, TERF1, DNAJC2, ARID3A, ZBTB35, TSC22D1, SETDB2, ZNF7, CCDC88A, ZNF658, FOXP2, HIVEP1, THAP1, ZNF536, FIZ1, HMGA1, SMAD3, ZBTB40, SOX11, TFAP2D, NR4A1, RORA, ATF3, E2F4, GABPA, SFPQ, GLIS1, PRDM2, CC2D1A, TCFL5, ZNF215, SPDEF, PGR, ZNF385A, RCOR2, DMTF1, OSR1, ZNF354B, ZNF268, ZFHX2, PRDM4, LHX2, ZNF404, ZSCAN20, ZBTB26, ZNF174, JAZF1, TSC22D2, PBX1, MYRFL, ZNF112, FOXF2, CSDE1, SREBF2, PAX7, MIER3, ZFP82, HEY1, ZBTB39, PARP12, PAX5, ZNF207, ERF, POU3F1, AHR, POU3F2, E2F7, SP4, ZNF687, RARB, ZSCAN21, SMARCAL1, LRRFIP2, ZNF25, MTA3, ARID4A, ELK3, JUNB, ZNF395, ZBTB45, ZNF500, ZNF449, POU3F4, PHTF1, ZSCAN23, NFIX, ATMIN, MEIS3, ZNF311, HEYL, ZNF660, RFX5, HOMEZ, NFATC3, IKZF2, GATAD2B, GLI3, DUXB, RXRB, NR2F1, NR3C2, ZEB1, REL, ADNP2, ZNF12, HOPX, ZNF652, ZNF674, NFX1, SP1, ZNF383, SATB1, ZNF710, MEOX2, TCF12, MYCN, LITAF, FOSL2, NFIC, PPARG, NFAT5, CREM, EMX1, ZBED5, ONECUT2, TCF7L2, ZNF771, ZBTB38, ZNF529, ZNF45, CREB3L3, EGR3, PBX2, ZNF568, SMARCE1, GTF2IRD2B, ZNF175, GON4L, BAZ2A, E4F1, ZBTB16, ZNF277, THYN1, ARID5B, SMARCC1, MAFB, MEIS1, PIAS3, TEAD1, GATAD1, PIAS1, ZNF787, DNAJC1, MNT, ZNF318, BMAL2, ZNF76, TFE3, ESRRG, RBPJ, GMEB2, XBP1, ZNF664, ZNF789, LEF1, TULP2, ZNF35, NSD2, ZNF280D, RARA, THAP2, SMAD9, ZNF570, ID3, NFXL1, ZNF18, ZNF697, MYC, GLIS2, ZIM2, ZNF181, ZBTB43, ZNF554, GATAD2A, ZNF75A, HMGXB4, ZNF331, EGR2, ATF1, ZNF580, TSC22D4, ZNF398, TFAM, BNC2, ZBTB24, GTF2I, ZNF565, ZNF584, SMAD4, HSF5, TEF, ZBTB49, CDC5L, ZNF592, NEUROD6, OVOL3, MIDEAS, ZNF567, TULP4, ZBTB47, MLXIP, ZNF575, CREB1, PRDM16, E2F6, ZNF461, BCL11A, MYT1L, NFYA, NPAS4, GLMP, KLF12, ZNF540, FOXE1, BCL6, ZNF594, ZNF142, ZFAT, RBCK1, PATZ1, ZNF239, ZNFX1, TERB1, ZNF583, GTF2IRD2, ZNF821, TFCP2, ZNF333, NR1D1, ZBTB6, JUN, NFIB, ESRRA, ARID1B, TP63, TRERF1, ZNF576, STAT1, ZBTB34, HESX1, HNF4G, TBX15, ZBTB7A, ZNF774, GRHL1, SOX2, IRF9, ATF7, ZNF3, MAF1, RFX8, FOXO3, RREB1, BARX2, ZNF473, E2F3, ZBED1, POU3F3, NR1D2, ZBTB25, TSHZ2, NR2C1, HDX, CENPX, ZFP90, ELF2, JUND, ARID1A, CLOCK, RERE, SMAD5, EMX2, SIX5, FOXO6, ESR2, PRDM6, STAT5B, BHLHE22, ZFX, ZNF597, ZNF197, NR4A3, TULP3, CAPN15, ZFY, IRF8, BMAL1, THAP12, SOX5, GABPB2, ZNF667, ZNF569, ZNF407, MEF2A, CBFB, ZNF8, FIGLA, ZNF606, ZNF623, ZNF574, STAT3, PURA, ZSCAN31, ZBTB2, MBD1, ZNF410, CPEB1, CREBL2, SNAPC4, ZNF74, CDIP1, FOXK2, HSF2, ZBTB37, HMG20A, MYBL1, ARID3B, ZNF532, ZSCAN29, ZNF524, ZNF527, NR3C1, MAX, ZNF512B, PLAGL1, ASCL1, LHX9, HIVEP3, CTCF, RFX7, ZNF711, STAT4, BLZF1, ZNF692, THAP7, NFIL3, ZNF283, ZNF236, ARNT2, ZNF467, ZNF280C, ZNF891, NFE2L2, ZNF358, PKNOX2, ZFP64, TFDP2, PBX4, ZNF81, AFF2, TOX, LCOR, ZNF845, ZNF653, ELK4, KLF6, NR2C2, FOXP1, FOSB, L3MBTL1, XPA, CARF, BBX, ZBED4, ZNF513, ZNF93, HSF1, ZNF782, ZBTB1, ZFHX4, SIM2, RCOR1, SOX9, BHLHE41, ZNF512, ZHX2, RFX1, PPARD, SMARCA1, DEAF1, MTF1, ZNF879, PBRM1, NR1H2, ZSCAN26, ZNF829, ZFP14, SMAD1, PRDM5, ZNF202, CUX2, ZNF302, SETDB1, THAP9, FLI1, ZNF292, TOX2, NR2F2, BAZ2B, NRF1, ARID2, PREB, SETBP1, TCF7L1, ETS2, PLAG1, ZNF282, ZNF511, ZNF79, ZNF800, NEUROD2, YBX3, MXD4, ZNF521, NR2F6, BACH2, PRDM15, SMAD2, ZNF628, MBD3, RBPJL, ZNF366, TUB, ETV6, LCORL, ZHX3, NCOA1, ZNF425, FOXK1, KHSRP, ZNF397, ZNF24, ZNF263, ARNT, NR1H4, ZIC4, ZNF148, ZNF507, POU2F1, ATF5, ZNF518A, PPARA, TFDP1, LYAR, ZNF436, GCFC2, HINFP, NKRF, IRF2, SCRT1, ZNF827, AR, TP53, ZNF684, SLC2A4RG, MZF1, MTA2, PROX1, KLF9, SPIC, NR1H3, SOX6, GLIS3, MESP1, ZNF84, THAP5, ZNF275, ZBTB17, ZNF622, ARX, RUNX2, ZNF614, ZNF146, CREB5, ZSCAN32, CARHSP1, ZNF609, CENPS, ZNF518B, CEBPD, ZFP36L2, ZFP69, ESRRB, MBD4, RFX4, ZNF783, RELA, ZGPAT, ZNF276, MITF, ZSCAN4, PRDM11, ZSCAN30, ZBTB20, BHLHE40, ZBTB8B, HBP1, SOX8, NCOR1, CNBP, CREB3L1, RFXANK, ZNF454, ETS1, ZNF322, RELB, SP100, ZNF184, SOX4, JDP2, GZF1, PURG, ZNF219, ZFP36L1, ZNF341, TFEB, ZNF260, KLF5, MTA1, MECP2, THAP8, ZBTB41, ZNF438, TADA2A, MEIS2, ID2, ZNF233, DLX6, HES1, ZHX1, CEBPA, ZNF75D, FOXN1, ZNF608, REST, USF2, ZFP69B, ADNP, NFRKB, ZNF316, KLF3, ZSCAN25, ZNF639, ID4, MBD2, NFIA, PAXBP1, SAMD11, IRF3, ZNF571, ZNF420, ZNF445, ZNF662, ZNF654, ZNF384, ATF6, ZBTB18, ZFP30, KMT2C, NFYC, NFE2L1, ZFP37, ZNF143, ZNF671, AFF4, NPAS2, ZNF624, POU1F1, ZBTB8A, CREBRF, NEUROD1, ZBTB48, CEBPE, LIN28B, SALL1, NCOR2, ID1, KLF15, ZNF704, MLX, PEG3, ZNF517, ZNF280B, NR4A2, MGA, ZNF326, TFAP4, FOXO4, THAP4, ZNF713, GABPB1, GLI2, WDHD1, MYBL2, PRDM1, NME2, ZNF566, ZNF646, ZNF266, ZFP3, ZNF770, HIF3A, ZNF846, ZNF605, ZNF300, MIS18BP1, ZNF689, NFE2L3, ZNF705D, GPBP1, ZBED6, HIF1A, ZNF746, YEATS4, ZFP91, ZNF706, NFYB, SATB2, JARID2, ZNF182, ZNF32, TOX3, ZNF503, ZBTB11, GMEB1, ZBTB4, ELF1, SON, CUX1, POU6F2, POU6F1, TRPS1, KLF2, FOS, MAFK, SNAI3, PKNOX1, OVOL2, MECOM, ELF3, ZNF668, HLF, ZNF618, ZNF786, TADA2B, BCLAF1, FOXO1, ZNF16, MAFG, ZNF484, POU2F2, TERF2, MIER1, ZNF483, TBR1, USF1, ZNF644, DACH1, UBTF, ERG, HIVEP2, LRRFIP1, PHB1, DACH2, IKZF5, MYNN, EGR1, ETV1, ZNF573, PBX3, HMGB2, PRDM8, AHCTF1, ZNF408, ZNF200, HMGXB3, NFKB1, E2F5, RORB, ATOH7, YY1, ZNF264, ST18, MLLT10, ZNF251, SMARCC2, FOXN3, ZNF98, CSRNP1, ZBTB5, MEF2C, FOXG1, TCF7, TCF4, ZFPM2, ETV5, ZXDC, HMGB1, THAP3, MYT1, EBF1, DDIT3, HES4, TWIST2, SUB1, L3MBTL3, SRF, ZMIZ2, FOXJ2, ZBTB7C, CAMTA1, TSHZ1, TMF1, YBX1, ZNF831, ZNF510, ZNF23, MYEF2, ZNF655, AFF3, RLF, TAX1BP1, FEZF2, SP2, THAP11, STAT2, PLSCR1, ZNF350, ZBTB10, ZNF382, ZNF496

Column: CTM2-12-e886-s009.xlsx-At_least_4_species-Regulatory_Gene
Genes (19): HIVEP2, RFX3, ZBTB20, SOX5, TBR1, NR4A3, ST18, BCL11A, NFIB, ZEB2, NR4A2, ZFPM2, FOXP2, THRB, TCF4, NR3C2, TOX, MEF2C, SATB2

Column: CTM2-12-e886-s009.xlsx-At_least_4_species-Target_Gene
Genes (234): CHSY3, ATP1B1, SEMA5B, SCN3A, IL1RAP, OLFM3, GRIA1, NFIB, SLC16A2, PLCH1, SRGAP3, PTK7, PPP1R12A, DPYD, CACNA2D3, KLHL29, FRMD5, EPHA4, ST18, SYT1, PCDH9, STXBP5L, PDE4B, NLK, DSCAML1, NR4A3, NCAM1, DLGAP3, QTMAN, VRK2, CDH20, GRIN2B, ANO3, MEF2C, SPATS2L, NR4A2, GRID2, UGT8, NR3C2, AKT3, CTNNB1, GDA, CACNA2D1, EXT1, NDST3, HECW2, RAPGEF4, GABRA1, GHR, GPHN, PPP4R4, RAPGEF2, CDK14, CACNB2, THSD7A, MAPK4, FOXP2, CA10, BTBD9, CNKSR2, SOX5, HTR2C, ARPP21, CIT, SLC1A2, PAM, KCNH5, BDNF, PPARGC1A, MSRA, NYAP2, BCL11B, ZFPM2, STIM2, FBN1, ZBTB16, MMP16, RTN4, HOMER1, ROBO2, IL1RAPL2, CNTN5, FRMD4B, PLEKHA5, DNAJB4, ARHGAP44, GRM1, MAP2, LRRC4C, NCAM2, KCNH7, LMO7, NCOA1, CDH11, ARID5B, CTTNBP2, CPE, R3HDM1, CADM1, SLC8A1, AKAP6, NALF1, CCK, TIPARP, KIF5C, STMN1, GAS7, ALCAM, SATB2, LRRTM4, KCNT2, NEBL, DAPK1, TOX, SCG3, TCF4, ANO4, ITM2C, NOL4, FAT4, RAI14, KLHL32, SGK1, FMN1, KCNN2, PKNOX2, ATP2B1, PCDH15, PARP8, GALNTL6, FNBP1L, CPEB4, BCL11A, PTPRD, TTC28, NAV3, NTRK2, AK5, MCC, CCDC88A, RFX3, NELL2, RGS6, SH3KBP1, CDH9, FRMD4A, MAGI1, DOCK3, DOCK4, ELMOD1, HTR2A, TMEM196, TRPC4, LRRTM3, INPP4B, PDE7B, SLC35F1, PLCB1, LMO4, SPHKAP, NRP1, ZEB2, ATP2B4, OLFM2, ARHGAP32, ADCY8, ZNF804A, IGSF21, GABBR2, SHISA9, SPRED1, SNX7, PTPRT, DGKB, SORL1, PDZRN3, SEMA3A, DSCAM, PCDH17, EFNA5, PRICKLE1, ATRNL1, GABRA2, RGS7, PEX5L, B3GALT2, NCALD, CNTN3, PTPRG, IGSF11, KCNQ5, DGKG, FRMPD4, NBEA, PIP5K1B, ZNF608, KCNMA1, LRP1B, CADM2, SEC62, UNC5D, IL1RAPL1, RIMBP2, ASAP2, PHACTR1, ZBTB20, PPM1L, FLRT2, MAPRE2, RGS7BP, DCC, KCND2, RASGRP1, STMN2, CHL1, TRIM9, PIK3R1, TANC2, SEMA5A, KCNC2, NRG3, GRM3, THRB, NXPH2, ITGB8, DCAF6, GPR158, PTPRO, ADAMTS3, GRIA2, SCG2, LRRK2, STXBP6, STXBP5

Column: CTM2-12-e886-s007.xlsx-Chinchilla-Kidney-Gene
Caption: Table S2. DEGs in cells of different tissues across all species  Click here for additional data file
Genes (489): CGNL1, THRB, TRPS1, CUX1, FBXL20, KCNQ5, RIC1, SHOC2, SCNN1B, AQP3, TACSTD2, WFS1, ARHGAP6, VEPH1, DTNB, TRAPPC9, ATXN1, SLC5A10, NFIA, TMTC1, USP24, ADGRF5, ANPEP, LUC7L3, NOS1AP, SLC6A18, NR1I2, ZBTB20, EPS8L1, EPB41L4A, NKTR, LRP2, ADGRF1, NCOR1, MT-CYB, RHPN1, PRKAG2, DMXL1, VEGFA, MT-ND5, DST, IL15, GTF2I, TJP2, PTPRB, MYO9A, PRKCE, NRF1, COBLL1, ELMO1, STRBP, MITF, OXR1, MPP7, ACY3, DLG2, GRHL2, NLGN1, PCNX1, CDH16, RNF19A, SLC44A1, UBE2H, SPP1, NFKBIZ, SLC14A2, GATAD2B, FRMD5, TNRC6B, NTN4, SNX29, ZNF609, B3GALNT1, S100P, PSPC1, SLC6A12, WNK1, PNPLA8, EIF4G3, ZFHX3, UBR1, ITPR2, ADAMTS16, RGL3, INSRR, MAGI1, RERE, ATP6V0D2, PDE1A, ABLIM1, GLIS3, NAALADL2, KIF13A, MECOM, SPTAN1, STAG1, RBM26, HOXB3, SH3D19, MT-CO3, EFNA5, PHLDB2, ARHGAP28, DNAAF9, GMDS, ELP4, MAGI3, RAPGEF5, LAMB2, SETD2, FAF1, LCORL, SCNN1G, MSI2, ZFR, EXOC6B, IMMP2L, FTO, BCAM, AGFG2, LDB2, DIAPH2, SREK1, GPHN, ADK, HMCN1, USP34, COL4A3, PARD3, ZMYM2, PRKCA, PDE4D, ARHGAP42, BABAM2, UTRN, SPTBN1, WWC1, ELF3, LTF, MPPED2, ANKRD28, MYO1D, CHD6, WSCD2, BOD1L1, RALGAPA2, RABGAP1, ABCC5, SNTB2, SCAMP5, MAMDC2, CDH1, SOX6, PTP4A2, ZC3H12B, CARMIL1, FBXL7, ARID1B, ANXA4, PTPN13, TGFBR3, TBC1D1, MYO5B, FARP1, PTBP3, SLC4A11, MATK, DOCK1, KAZN, CFAP47, AGAP1, COL8A1, EXT1, SMYD3, IKBKE, SPATA13, TXNDC16, MT-CO1, TBC1D5, PUM1, ESRRG, CDKL1, PPP2R3A, EPS8, KMT2C, GTF3C1, CLU, FTL, RSF1, DOCK10, RIPOR2, EPC1, EGFL7, KIF26B, CHKA, APP, OGT, ERBB4, BLNK, TLK1, ANK3, WSB1, PRRC2C, ARHGEF3, ZMYND8, CLUH, SGK1, ANXA9, FNDC3A, SLMAP, LRRFIP1, FGFR3, LIMCH1, HDAC9, AUTS2, CAST, WNK4, BICC1, RYR3, BCAS1, FRAS1, IGFBP7, MAP1B, ITGA3, SLC12A1, UVRAG, PTPRG, EHMT1, DYM, PKHD1, SHB, PTH1R, PABPN1, IL1R2, EPHA7, SRRM2, ARL15, MBNL2, ATP10B, PLS3, HIP1, GLS, CLNK, RASD1, SLC25A21, AQP1, PALM2AKAP2, ASXL2, HPD, TMCC3, SETBP1, MYBPH, NUAK2, TBX10, GPX3, GMPR, CACNB3, TCF4, SLC15A2, SLC4A9, PTPN3, HNRNPH1, NCKAP5, IGF1R, VWF, SPTBN2, MAL, TANC1, DPY19L4, PDE8A, MAP3K1, TRAPPC10, ANGPTL4, KCNJ16, KLF12, SLC34A1, ARHGEF12, PITPNC1, HERC1, PPM1L, SLC4A7, TBC1D4, PHF21A, GALNT10, VPS13B, ASCC3, ZSWIM6, FRY, SLC1A1, TCF12, ST3GAL3, MSRA, RBM20, CNKSR1, KNOP1, SYNE2, PRDM16, CYP7A1, PHF20L1, PRODH2, WFDC2, SBF2, EEA1, KIF12, NFIB, PTPRO, SLC4A1, MARCHF11, UBE2D2, PPFIBP1, NBEA, SMARCA2, SGPP2, SKAP1, NR3C2, MED13L, MYOF, RRAD, PPP2R2B, MDGA2, DAB1, EHF, GRAMD1B, SSH2, EHBP1, HNRNPC, OSBPL8, MYH10, NEDD4L, ATP6V0A4, PTPRK, GOLGA4, ADGRL3, GCC2, PARD3B, KALRN, KIAA1217, FCHO2, PLEKHA5, TRIM24, ATRN, ZFAND3, LIMK2, PAX8, RBPMS, PBX1, NFAT5, PAX2, CTNND1, TMEM116, TMCO4, MEIS2, RAD51B, ARHGAP29, CCSER1, DYSF, BTBD9, OSBPL3, MLLT3, SLC22A5, RAPGEF3, SON, ELF5, MT-ATP6, DPYD, INSR, STARD13, PLXDC2, RBM47, PECAM1, BMPR1A, LRBA, RAB11FIP4, FBXL17, ANKRD11, CCBE1, KCND2, SLC16A10, KANSL1, WWOX, FXYD2, R3HDM2, DAPK1, PHF14, DIAPH1, AQP2, SLC43A2, GOLGB1, EPB41L1, TNPO1, RORA, PRKN, SHROOM3, SLC26A7, HIP1R, TBL1XR1, HTR1F, KANK3, RBBP6, SOX5, GATA3, SIM1, ARRB1, SGSM3, DOCK8, FLNB, ATXN10, WWC2, ATP8B1, SH3RF1, ARGLU1, GRB14, EYA2, AGRN, ATP6V1C2, ZCCHC7, SPEN, MT-ND3, ARID2, UBASH3B, KHK, PLPP1, USHBP1, LEPR, CEP350, LPP, MKLN1, PPP1R9A, PPP6R3, FRYL, MAGI2, TAOK1, NUPR1, DCDC2, ERC1, TCF7L1, TTC28, FHOD3, EXOC4, FAM168A, PRKD1, PEX5L, NHS, BCAS3, EEF1A1, USP3, DIP2B, HOXA3, FKBP5, WWTR1, EVI5, AKAP9, SRGAP3, PTPN14, APBB2, ARHGAP24, RANBP3L, PTK2, FEZ2, PFKFB3, SLC5A3, CD24, CDK6, MMP7, SYTL2, PKP4, PDE1C, ITCH, WDPCP, CHD2, NCOA2, SRPK2, PDE7B, CUBN, TFCP2L1, STXBP5, DNM3, CYFIP2, SMAD1, MRTFA, SMAD3, BSND, COL4A4, CADPS2, CTDSPL, GHRHR, CRIM1, MUC1, SLC8A1
